Paper: PMC8339509
Source: Rummagene, which extracts columns of genes from supplementary tables. Genes are given as human symbols even where the study used another organism, and not in the table's order.

Column: main.pdf-7-Unnamed_0; main.pdf-8-Criteria
Genes (8): BBS9 C4A POLR3H C5 PLAC8 TBL1XR1 C6 C9
